Paper: PMC12279999
Source: Rummagene, which extracts columns of genes from supplementary tables. Genes are given as human symbols even where the study used another organism, and not in the table's order.

Column: 41598_2025_Article_10289.nxml-Table_2-Unnamed_0; 41598_2025_Article_10289.nxml-Table_3-Fn
Genes (10): ATP5PF F10 F11 F12 F2 F3 F5 F7 F8 F9
